Paper: PMC7681196
Gene lists read by software from the paper's tables and supplementary files (Rummagene). Names were converted to human gene symbols, whatever the organism studied; row order is not kept.

Column: ol-21-01-12282.nxml--Gene
Caption: of ERCC1, RRM1, TUBB3, TYMS and TOP2A were detected in the individualized chemotherapy group. **Table III**  Expression of five mRNAs in the individualized groupERCC1RRM1TUBB3TYMSTOP2A
Genes (5): ERCC1, RRM1, TOP2A, TUBB3, TYMS
